Paper: PMC3446342
Source: Rummagene, which extracts columns of genes from supplementary tables. Genes are given as human symbols even where the study used another organism, and not in the table's order.

Column: bcr3192-S3.DOCX-0-Gene
Caption: in gene expression of all three cell lines following panobinostat treatment as compared to MDA-MB-2**3**  Additional file 3Panobinostat induced expression changes of breast cancer related genes in MCF-7 cells  Click here for file
Genes (17): C3 CCNA1 CCNA2 CCND1 CDKN1A CLU COL6A1 DLC1 ESR1 ESR2 FGF1 GSN HMGB1 ID2 IL6 IL6R ITGA6

Column: bcr3192-S3.DOCX-0-Gene_1
Genes (17): JUN KLF5 KLK5 KRT19 MKI67 MT3 NGFR NME1 PGR PTGS2 SCGB1D2 SCGB2A1 SERPINB5 SERPINE1 SLC7A5 TOP2A TP53

Column: bcr3192-S1.DOCX-0-Gene
Caption: reveal possible molecular mechanisms and signaling pathways involved in TNBC cell response to panobinostat, MDA-MB-23**1**  Additional file 1Panobinostat induced expression changes of breast cancer related genes in MDA-MB-231 cells  Click here for file
Genes (18): C3 CCNA1 CCNA2 CCND1 CDH1 CLDN7 CLU DLC1 ESR2 FAS FASLG FOSL1 GATA3 GSN ID2 IGFBP2 IL6 IL6R

Column: bcr3192-S1.DOCX-0-Gene_1
Genes (17): JUN KRT19 MKI67 MT3 NGFR PLAU PTGS2 SCGB2A1 SERPINB5 SERPINE1 STC2 TFF1 TGFA THBS2 TNFAIP2 TOP2A TP53

Column: bcr3192-S2.DOCX-0-Gene
Caption: (luminal) cell lines were also tested by Human Breast Cancer and Estrogen Receptor Signaling RT**2**  Additional file 2Panobinostat induced expression changes of breast cancer related genes in MDA-MB-468 cells  Click here for file
Genes (12): MT3 MUC1 NGFR PAPPA RAC2 SCGB1D2 SERPINB5 SERPINE1 SPRR1B TFF1 THBS1 TOP2A
